Paper: PMC7377089
Source: Rummagene, which extracts columns of genes from supplementary tables. Genes are given as human symbols even where the study used another organism, and not in the table's order.

Column: ol-20-02-1866.nxml--Gene
Caption: >20 nodes, the majority of which were ribosomal protein genes; these were listed in **Table III**  Degree value of hub genes in protein-protein interaction networkRPS15RPL35ARPL9RPS15ARPS29RPS5RPS3RPL23GNB2L1RPL13RPL7L1RPS9RPL18A
Genes (13): RACK1 RPL13 RPL18A RPL23 RPL35A RPL7L1 RPL9 RPS15 RPS15A RPS29 RPS3 RPS5 RPS9
